Paper: PMC4151086
Source: Rummagene, which extracts columns of genes from supplementary tables. Genes are given as human symbols even where the study used another organism, and not in the table's order.

Column: elife02863s001.xlsx-Sheet1-Source
Caption: to the human GRN, but only 48 of them will create long feedback loops (**Supplementary file 1**)  Edges that result in the formation of at least one long feedback loop when inserted in the GM12878 GRN. The number of long feedback loops created and the length of the longest feedback loops are also indicated. Supplementary file 1 lists all the 48 edge insertions that result in the creation of long feedback loops when inserted in the GM12878 GRN. Note the high participation of JUNB and BATF as sources and of FOSL1/2 as targets. Three of these destabilizing interactions are actually observed in the K562 cancer cell line: from JUNB to BCLAF1, from BATF to EGR1, and from JUNB to EGR1. These interactions are highlighted in a bold character. The GRN of the GM12878 cell line contains 67 TFs and 59 interactions among them. Since in a network with 67 nodes there are 67*(67-1) = 4422 possible directed links with different source and targets, 4422-59 = 4362 additional regulations can be inserted between the TFs in the GM12878 GRN. Four regulatory connections between TFs are observed both in GM12878 and in K562: BCLAF1–> BHLHE40, CTCFL–> BHLHE40, EGR1–> JUNB, FOSL1–> JUNB. Of all the potential additional regulatory connections among the TFs of the GM12878 cell line, 56 are observed in the K562. Therefore, the likelihood of observing in K562 one of the 4362 potential regulations of GM12878 is 56/4362 ≈ 0.013. The likelihood of observing in K562 one of the potentially destabilising regulations of GM12878 is 3/48 = 0.062. Finally, two of the potentially destabilising interactions of the GM12878 have a particularly strong destabilization potential: an additional transcriptional regulation from JUNB to FOSL2 will create five long feedback loops and an additional transcriptional regulation from JUNB to E2F1 will create 3. Once again, our analysis highlights genes that may play a key role in cancer progression (Kouzarides and Ziff, 1989; Engelmann and Pützer, 2012).DOI: http://dx.doi.org/10.7554/eLife.02863.041
Genes (10): EGR1 MAX JUNB FOS BATF NFYA CCNT2 IRF4 BHLHE40 IRF3

Column: elife02863s001.xlsx-Sheet1-Target
Genes (18): ESR1 ELK4 CEBPB BATF FOXA2 FOSL1 EGR1 BRF1 HNF4A E2F4 CTCFL BCLAF1 FOSL2 E2F1 EBF1 BDP1 BCL11A CTCF
